Gene lists read by software from the paper's tables and supplementary files (Rummagene). Names were converted to human gene symbols, whatever the organism studied; row order is not kept.

Genes (6): TNFSF4, IL10, IL4, GAPDH, TNFRSF18, CTLA4
Column: 13287_2025_4313_MOESM1_ESM.docx-0-Gene_name

Genes (6): THY1, NT5E, CD14, CD34, PTPRC, CD19
Column: 13287_2025_4313_MOESM1_ESM.docx-1-

Paper: PMC12010539
